Gene lists read by software from the paper's tables and supplementary files (Rummagene). Names were converted to human gene symbols, whatever the organism studied; row order is not kept.

Genes (6): CCL2 CCL5 CXCL10 CXCL9 IL10 IL6
Column: v1.xml-Table_2-Unnamed_0

Paper: PMC2730540
